Source: Rummagene, which extracts columns of genes from supplementary tables. Genes are given as human symbols even where the study used another organism, and not in the table's order.

Genes (20): SAMD9L, USP18, STAP1, CNTLN, APOL2, TESPA1, DTL, SPC25, PARP9, OASL, CUBN, DDX60, NLRC5, ZNF572, GIMAP7, DDX60L, TMEM267, TDRD9, KNL1, FCRL5
Column: ppat.1012530.s012.xlsx-Brainstem_UP_genes-Brainstem_14dpi_UP-regulated_genes

Genes (50): ENPP2, P3H2, CP, DOCK8, ZNF217, TNFRSF10B, PLAC8, PRLR, CLDN1, MB, HEBP2, DNAH6, ARSA, CNKSR3, MYOT, TTLL9, SPAG16, TRIM5, SPEF2, SLC28A3, CFAP61, CDH6, PTPRJ, HDAC9, SLAMF6, TP73, ACTN2, TRIM56, EZR, CLDN2, KIAA2012, ADAM29, KIF27, MAP3K15, MYH2, F5, AQP1, THEMIS, CMKLR2, PKHD1L1, TPD52L1, RBM47, ITK, CROCC2, TRPV4, RASEF, ARHGEF26, PRKCQ, CRYBG1, CORIN
Column: ppat.1012530.s012.xlsx-Brainstem_UP_genes-Brainstem_21dpi_UP-regulated_genes

Genes (200): BTN3A1, APOL2, PTK2B, SIGLEC1, TRIM25, TAFA1, SYCP2, ADAR, NLRC3, IL6, UBA7, MX2, MX1, TMEM50A, PLEKHS1, ARAP2, NUB1, BST2, APOL6, HELZ2, GBP3, PML, IFIT2, OAS1, MLKL, PPP6C, SLFN5, PARP15, IFIH1, PARP14, ABI3, SAMHD1, NRL, DHX58, OASL, RIPK1, IFI16, ETV7, EIF2AK2, C2, IFI6, TRIM14, LAPTM5, TREM2, BAIAP3, PARP9, IDO1, PSMB9, MSR1, ABHD6, EREG, BAALC, CASP5, LGALS3BP, RIGI, CNN3, SP100, ERAP2, NIFK, LY75, FAM111A, RNF19B, IRF7, STARD4, IRF1, ZNFX1, STAT1, TMEM140, ISG15, TFEC, ACVR1C, EGF, BTN3A3, B2M, IPCEF1, DTX3L, SP140L, TNFSF10, NMI, LMNB1, UBQLNL, MARCHF1, CNIH2, GFRA2, CARD19, PNPT1, GNB4, TCIRG1, CDKL4, RGS17, SLC39A14, IFIT5, VWA3B, TRMT44, RHBDL3, UBE2L6, BARD1, HERC5, SP110, RGL2, IL15, CGAS, TDRD7, TLR2, CARTPT, IL18BP, BTK, SLFN12L, MED17, ZC3HAV1, CHI3L1, CASP10, GCA, TRIM22, GIMAP4, DDO, TLR3, ITGA4, PARP10, CXCL10, SPP1, PIK3AP1, APOBEC3G, PARP12, OAS3, XAF1, SAMD9L, RASEF, TAP1, PATL2, SCIMP, RSAD2, RBM43, EPSTI1, ZBP1, CMPK2, HIRA, KYAT1, LXN, DPYS, CD274, IER2, GCH1, BUB1, TAPBP, TRIM21, NRG2, ECT2, DDX60, LAMA1, ANKFN1, PRLHR, SCIN, STAT2, WDR74, LSM3, CRB1, DDX60L, NT5C3A, IFI27, PSMF1, IFI44, BRIP1, GM2A, PI4K2B, NLRC5, SLIT1, GPR174, TREM1, TNFSF13B, PLAAT2, SAMD9, STAP1, SOD2, PHF11, USP18, TENT4A, MOV10, OAS2, MPEG1, RPS6KC1, BIRC3, SASH3, RHOXF2, SLC46A2, IFIT3, IFIT1, SERPING1, PLAC8, BCL2A1, HERC6, SMIM10L2A, IFI44L, WARS1, LAP3, SECTM1, MCM10, GLRX, SLC25A28, RNF213
Column: ppat.1012530.s012.xlsx-Sp-cord_UP_genes-Spinal_cord_3dpi_UP-regulated_genes

Genes (127): CD274, CASP5, ALPK1, C1QB, CLNK, SAMHD1, TNFSF13B, IFI16, APOBEC3G, IFI6, VWA3B, EGF, OASL, ACTN2, CMPK2, STAT2, H2AC6, RNF213, GCH1, EPSTI1, DTX3L, IFIT1, SLFN5, ERAP2, APOL4, IFI44, MX1, STAT1, UBE2L6, PARP15, PML, EIF2AK2, TRIM25, NLRC5, OAS3, PARP12, BST2, HERC5, GIMAP4, DDX60, GBP3, WARS1, TMEM63A, LYPLAL1, BTN3A3, APOL2, EREG, TRIM14, OAS1, C2, CXCL10, CGAS, PARP9, SAMD9L, PDLIM1, IFIH1, BTN3A1, NMI, ZC3HAV1, MOV10, SIGLEC1, PSMB9, IFI44L, SERPING1, MPEG1, CD22, IL21R, SAMD9, TRIM5, IRF9, ADAR, TRIM22, SP100, MX2, C1S, PARP14, STAP1, LGALS3BP, MYH2, PI4K2B, IFI27, SP110, HERC6, CIITA, RNF19B, CCL8, RIGI, JAK2, DHX58, IFIT2, TNFAIP3, XAF1, ACTA1, IRF1, ISG15, B2M, DDX60L, CLEC2B, C1QC, UBQLNL, MLKL, ZNFX1, IDO1, GLRX, IFIT3, AOX1, TIPE3, ISG20, PTGER4, MT3, WDR72, ZBP1, TAPBP, HELZ2, PLAC8, HTR3A, OAS2, RHOXF2, CD163, IL15, IL18BP, DUSP5, TMEM140, CMTR1, ETV7, APOL6, PLA1A
Column: ppat.1012530.s012.xlsx-Sp-cord_UP_genes-Spinal_cord_7dpi_UP-regulated_genes

Genes (31): GABRA4, DIAPH3, SRM, THAP1, SCN9A, ANKRD31, GBP3, STAP1, LYRM9, SPATA45, DLGAP2, NTAQ1, PIM3, OAS2, MYBPC1, OASL, RGS4, KCNV1, PLPPR5, CLDN10, ZNF595, BHLHE22, BTN3A1, ADAMTS16, CLNK, IRF5, ARSD, TRPM8, PTPRO, DCAF4L1, PLAC8
Column: ppat.1012530.s012.xlsx-Sp-cord_UP_genes-Spinal_cord_14dpi_UP-regulated_genes

Genes (136): FCRL5, TNFSF8, PTPRQ, PRR18, ZFP36, CD163L1, IL2RB, SELENOP, CTSC, SPESP1, SLC16A12, SYK, C7, PTPN22, CNMD, SPAG6, CLEC2D, CASP5, P2RY10, BAG3, F3, GJB2, CD244, CDH19, SERPINA3, GIMAP4, ADAM28, IQGAP2, CD163, CD74, ARHGAP24, BAMBI, LYN, LAPTM5, FSD2, PLAC8, FYB1, NLRP1, RBM47, CDC20B, PIK3AP1, KLF2, SLC16A9, PTGFR, SMOC1, ATP13A5, B2M, IKZF1, A2ML1, SKAP1, AOX1, IL1R1, ALPK1, MND1, SQOR, SBSPON, LCP1, ANKRD22, POU2AF1, FAS, MORN1, FRZB, TMEM179, CDK2AP2, GPNMB, MYO5B, CLEC4A, UBASH3A, PI15, C1S, KCNJ13, LCP2, PON2, CHI3L1, OMD, TTC16, CXCL11, CRYAB, LOXHD1, BAIAP2L1, IL21R, DAPP1, IGFBP4, OST4, IGFL1, DNAJB1, ZNF575, CXCL9, DTHD1, GRAP2, CD44, CFH, OSGIN1, GCH1, TLR2, HRH4, RUNX1, CGAS, RAB27A, SOD2, PRDM6, RNF207, CLNK, STAP1, CYTIP, CLIC6, MARCHF10, ITGAX, ACP7, IL4R, PNLDC1, NIBAN1, FOSL2, LY75, HSPA1A, CIITA, IDO1, TTLL12, TLR4, HSPB8, F5, UTS2B, TGFBR2, PTPRC, ENPP6, BTN3A1, FKBP5, CD48, NBPF11, CLDN1, CYBB, CD300LF, FBXO43, APOL6, TFEC, MKI67
Column: ppat.1012530.s013.xlsx-7_vs_3_dpi_UP_genes-Telencephalon_7-vs-3dpi_UP

Genes (191): MSN, HELB, HYOU1, HTR7, RBM47, TENT5A, TRIM25, MIDN, SPATA6L, DDX60, SPSB4, LAP3, FAS, CD38, DDX60L, CYBB, ALPK1, CSRNP1, RND3, B2M, SAMHD1, STAT4, TGFBR2, DNAJB11, STAP1, SRGN, PSMB9, ATP11C, HSP90B1, SFMBT2, PIK3R5, IL15RA, HSPE1, PI4K2B, AQP4, APOL2, HSPD1, ANKRD22, NLRC5, LRRC8B, DNAJB1, CASP4, MLKL, ADAMTS20, GIMAP4, NMI, CYTIP, MYO3A, ZNF831, STX11, TNFSF13B, MX2, LVRN, IL7, F3, SERPING1, RUNX1, DAPP1, SCIN, IL15, ETV6, IDO1, TLR4, STAT3, TAP2, ARHGAP20, SP140L, NUB1, CXCL10, ARHGAP15, SAMD9L, HSPA1A, ANXA1, DNAI3, CIITA, MARCHF1, SPP1, ME1, DPYD, IFI44, ACTA1, PAPPA2, CGAS, SP100, IL7R, OSMR, ADAMTS9, IFIT2, SEMA3C, DGKA, ZNF267, TAP1, BIRC3, GIMAP8, CXCL9, CDH19, HSPB8, ERAP1, GLUL, NBN, IKZF3, TNFAIP8, FYB1, SEC24D, PTPRC, ABCA13, WARS1, PIK3AP1, PYHIN1, CD163, PARP15, SLFN5, MITD1, CDK18, RBM43, TRIM22, HERC6, SQOR, AIM2, THEMIS, CD274, HSP90AA1, SKAP1, DNAJA1, HSPH1, IRF1, HMGB1, BTN3A1, LCP1, SLCO5A1, BAZ1A, BIN2, ELF1, PARP12, LY75, GRAP2, MT-ND1, DNAJA4, CHI3L1, HSPA5, PCSK1, GFAP, MCL1, PLAC8, PDPN, SLC44A3, CASP5, ETV7, INSC, RAB39A, CD80, CABYR, CHORDC1, STOM, FKBP5, IRF8, WFDC1, BCL11B, MOV10, SPATA1, BTN3A3, CLIC4, XBP1, SERPINA3, ZC3HAV1, TRIB1, P3H2, FNDC1, DNAH12, GCH1, IFIT3, CYP3A5, IL4R, NEK5, SOD2, HERC5, IKZF1, KCNK13, NIBAN1, PRDX1, RHOH, HSPA8, CD44, GLRX, CXCL11, PTPN5, HSPA4L, SNTB2, EPSTI1, GLIS3, PARP14
Column: ppat.1012530.s013.xlsx-7_vs_3_dpi_UP_genes-Cerebellum_7-vs-3dpi_UP

Genes (61): SKAP1, CFAP54, FRMPD2, NCAPG, LYZ, SLC47A2, SERPINA3, TEKT1, NCMAP, THBS4, KIAA2012, PRLR, CIITA, TP53I13, OTX2, SMKR1, MFRP, DIAPH3, HSPA1A, IRF1, RASSF9, SLC6A4, ALPK1, CYBB, SLC28A3, MORN5, DAW1, CXCL9, B2M, EDAR, SLAMF8, CENPE, PPEF2, DNAI1, DYDC1, THEMIS, CASP5, MAP3K19, PI15, IDO1, CALCB, HSPH1, WARS1, TTC6, MSX1, CLEC4A, RGS2, SPATA17, GAS2L2, KLRC1, ANKRD22, CLXN, HSP90AA1, SYTL3, RSPH1, MALRD1, TPH2, LMNTD1, KLHL6, CLIC6, TTR
Column: ppat.1012530.s013.xlsx-7_vs_3_dpi_UP_genes-Brainstem_7-vs-3dpi_UP

Genes (121): ACKR3, ALDH1A3, MMRN1, MALRD1, CACHD1, MMP2, HERPUD1, NFKBIZ, OGN, CYP7A1, MPZL2, CPED1, SULF1, SLC47A1, DPT, SSC5D, ADGRD1, VIM, HSPB1, AGBL1, FHL5, YBX3, C1QTNF5, NTN1, POU3F1, NFKBID, TFPI2, MAMDC2, AOX1, ITGA11, SERPINH1, SGCG, TNXB, ALPK1, CAVIN2, PPP1R35, SCARA5, FOXP2, MREG, HSPA5, FGL2, RSPO2, UBQLNL, LRRC66, ARHGEF19, PDCD1LG2, ID3, ADAMTSL3, CIMIP4, EMP1, FAM3B, BMP4, LCA5L, KIF18B, KLF5, CCN3, P4HA2, LTBR, CHST15, MYOC, WDR86, MS4A4A, OMD, TPM2, STARD8, FHL1, SYCE2, ACTG2, ATP13A5, CD5L, LOXHD1, CHRDL1, FOSL2, RASSF9, MARVELD1, GASK1B, NAGPA, SELENBP1, FILIP1L, DHRS3, NTAN1, ANGPTL7, PDLIM1, TGFBI, KLRK1, CYP39A1, DCN, OTOGL, MYBPC2, PTPRQ, FMO3, CYBRD1, ECSCR, TNFAIP3, PROSER2, PKHD1L1, CIITA, NGFR, IGFBP6, ITGA5, IL31RA, EGR1, ASPN, CCBE1, THSD4, THBS2, ALX4, FOS, MN1, PTGFR, LLGL2, RPLP0, MCOLN3, MAFF, GALNT15, ACTN2, CRYM, MYH2, LMX1A, UBA52, CLEC4A
Column: ppat.1012530.s013.xlsx-7_vs_3_dpi_UP_genes-SpCord_7-vs-3dpi_UP

Genes (21): PCP4, AURKC, SEMA4G, SYT6, SPHKAP, MOXD1, ZFPM2, SMOC2, SLC33A2, HTR5A, SHCBP1L, GPR101, GRM4, DACH1, CDK5R2, VIT, IL16, KCNJ12, IQUB, ACBD7, PENK
Column: ppat.1012530.s013.xlsx-7_vs_3_dpi_DOWN_genes-Telencephalon_7-vs-3dpi_DOWN

Genes (65): SLC9A4, NTF3, OBSCN, MMP28, CPM, SNTA1, TPTE2, COL19A1, ADAMTS12, SLCO6A1, FAM227B, PRLHR, PTH2R, CALB2, CRB1, PLXND1, SPATC1L, LPA, XRRA1, SLC27A6, ANKDD1B, GASK1A, KHK, ITGBL1, TRPV3, PPP1R12C, SLC25A48, CENPK, EPHA8, CNTNAP4, VIT, ACBD7, NEIL2, HS1BP3, ADCYAP1R1, SOX13, NKD1, MOBP, MYLK4, GCK, SPTLC3, PLCH2, SLC39A11, CD302, SLITRK6, VIPR1, AGTR1, SEPTIN4, ASMTL, GLDN, TTYH1, LRRC17, MYH1, SLC6A20, ITGA2B, TPH2, MYO5C, ZPBP, P2RX7, MRLN, ANKDD1A, CASKIN1, PMFBP1, INPP5J, OPALIN
Column: ppat.1012530.s013.xlsx-7_vs_3_dpi_DOWN_genes-Cerebellum_7-vs-3dpi_DOWN

Genes (21): SLC9A2, TBX15, MCTP2, THSD4, MB, ANKRD62, DSP, AKNAD1, CPAMD8, LRRC17, PKP2, CAVIN2, TIMD4, SERPIND1, CDA, EGFLAM, PRDM6, FOXP2, ACKR2, SLC13A3, MYLK4
Column: ppat.1012530.s013.xlsx-7_vs_3_dpi_DOWN_genes-Brainstem_7-vs-3dpi_DOWN

Genes (31): PLA2G5, ODAD2, IFIT2, PCDH17, SYCP2, GCA, CDYL2, LY6G5C, PRODH, ST6GAL2, HERC5, ENKUR, PIANP, PTH2R, IL1A, RIGI, SULT1E1, SHISA6, DNAH10, CLEC1B, SELENOV, LAMA1, SCRG1, BARD1, PRLHR, BBOX1, SLIT1, DNAH9, CMPK2, CARNS1, TAFA1
Column: ppat.1012530.s013.xlsx-7_vs_3_dpi_DOWN_genes-SpCord_7-vs-3dpi_DOWN

Genes (68): SKAP1, P2RY12, PTPN22, VWA2, SLC33A2, RHOH, HPGDS, FMO5, CX3CR1, MCOLN2, IGSF6, TMEM108, DEF6, CC2D2B, CXCL9, FYB1, CD48, BCAS1, SIRPB2, RNF125, PPP1R12C, SLC45A3, EHHADH, IQUB, P2RY13, CD302, CLEC7A, BIN2, WTIP, ERBB3, CD28, INPP5D, CARD11, EPHA3, STK33, ICOS, DOCK2, ITGA4, RIN3, NFATC1, CLEC2D, CRH, SUCNR1, RAB4B, PLCG2, ACBD7, COL3A1, IKZF3, BTLA, KCNQ1, THSD4, RGS10, PTPRC, ADAM28, AOAH, ADAMTS14, HHIPL1, THEMIS, TP63, AURKC, FSIP1, IL21R, ARHGAP15, GPR34, SCN7A, TERB1, CLCN5, EGLN2
Column: ppat.1012530.s013.xlsx-14_vs_7_dpi_UP_genes-Telencephalon_14-vs-7dpi_UP

Genes (105): SLITRK6, MYH1, P3H3, NT5E, MUC20, KCNIP1, SEMA6C, CHRD, PLXND1, TP53INP1, SMOC1, INPP5J, ITGBL1, GCSAML, SPTLC3, BTD, CCDC110, SLC13A3, PTH2R, TRIM7, NEIL2, SDHAF4, DOC2A, EPHA8, SLC25A48, CD302, ZPBP, PLXNA1, CDH10, AJM1, KLHL33, TBX4, MRLN, TRPV3, CFAP57, SPATA16, KLB, TBC1D7, HS1BP3, PXMP4, HSBP1L1, NRBP2, TTYH1, HMCN2, SNTA1, CPM, MGAT4D, ARHGEF38, PXMP2, MOBP, GPSM1, ENTPD5, GLDN, SLC7A11, ADAMTS16, CAPS, ABO, STRA6, ITGA11, ACBD7, SCNN1B, PPP1R12C, ANKRD65, TMEM169, KCNK2, CALB2, CDCP1, CNTNAP4, GTSF1, OPALIN, ARL16, CCDC178, RGMA, FAM171A2, CC2D1B, ADAMTS12, MYLK4, EPHA7, VWA2, ADCYAP1R1, DDX25, COL19A1, TSPAN8, TDRD9, DSC3, LRRC17, PRLHR, PLCH2, NSUN7, EDNRB, ADHFE1, ZNF804B, CENPK, AQP7, SLC27A6, PAQR7, PLPPR1, SLCO1A2, NPDC1, GCK, PRCD, ANKDD1A, ZNF157, SPATC1L, IGFL1
Column: ppat.1012530.s013.xlsx-14_vs_7_dpi_UP_genes-Cerebellum_14-vs-7dpi_UP

Genes (168): AGBL1, TIMP3, BICC1, SLC6A1, CLDN34, TGFBR3, SPTLC3, CRP, SLC9A2, CABLES1, CHSY3, ARHGAP28, KDR, GDA, PTGDS, SERPIND1, PPP1R12C, FBLN5, MYLK4, SGCG, CELF2, PHLDB2, VIT, B4GALNT3, TRABD2B, GC, OTOGL, MME, CCDC171, PTK7, MRC2, MSH5, GUCY2F, COL1A1, ADGRG6, MMP28, SPATA9, TNXB, TDRD9, SLC47A1, UACA, LAMA4, PRX, THSD7B, BMP5, NR4A1, IGF2BP2, TMEM71, DPP4, DDR2, LAMB1, PTPRU, TBX15, ADCY5, EYA1, DSP, SLC7A11, EPHA3, FOXP2, CPAMD8, SLC36A2, OGN, MLIP, PPP1R1C, POF1B, COL1A2, RANBP3L, LRRC17, WNT4, MAMDC2, MCTP2, TRPC3, ARHGAP29, ACBD7, OVOL2, LMO3, KLF5, CDH1, TERB1, CPS1, COLEC10, HLF, SLC6A20, MAP7D3, COL13A1, ADAMTS10, PLEKHG7, FRMD1, EYA2, COLEC12, NPAP1, COL15A1, ABCA9, ADAMTSL3, SLC6A12, NT5E, COL12A1, ITGBL1, SDK1, ATP1A2, PLCH2, BMP6, C9, SLC13A3, PTN, C1QTNF7, NCMAP, EGFLAM, AKNAD1, ACKR2, ADAM12, ITIH5, PTPRQ, PLCD4, FOXL1, EPHA7, TLCD1, SLC22A6, COL6A3, TNS2, COL3A1, WDR86, PPFIBP1, IL34, FGG, SLC22A2, COL6A1, CEMIP, PKP2, SIM1, TSPAN18, PGR, ADAMTS12, OSR1, GAS2L3, MAP6D1, F13A1, SHC4, TP63, LIPC, CDA, GJB2, ADAMTS9, SYT10, FGF7, CAVIN2, SLC22A8, LYPD6, SUGCT, THSD4, KCNK2, RAI14, COL11A1, TMEM44, EDA, CPXM2, PRDM6, ITGA9, PDE1A, NRP1, MPZ, TSKU, MPZL2, NID1, HRH1, GLDC, FGB, USH2A
Column: ppat.1012530.s013.xlsx-14_vs_7_dpi_UP_genes-Brainstem_14-vs-7dpi_UP

Genes (56): ERG, STAG3, SLC39A4, HSD11B2, PRX, RPGRIP1, COL28A1, WIF1, THSD1, LSP1, SELENOV, ADAMTS16, ADAMTSL1, RXFP1, P4HA3, SPTBN5, CHAD, TDRD9, VILL, RASGEF1C, BCL6B, PDE1C, TOMM20L, IGF1, PLA2G5, TPD52L1, PLEKHG7, SHC4, SMOC2, PTH2R, ADAMTS6, TNC, IL1RAPL2, MMP28, CLEC1B, TRIM6, NHSL3, IL1A, COL15A1, FGF7, GALR1, GXYLT2, NUMBL, APCDD1L, ZSCAN31, HOXC5, HOXC6, MME, MLIP, PPP1R1C, SCARF2, FREM1, COL13A1, ST6GAL2, SARDH, CHST1
Column: ppat.1012530.s013.xlsx-14_vs_7_dpi_UP_genes-SpCord_14-vs-7dpi_UP

Genes (172): UBE2L6, SDHD, RNF213, TSPAN1, UBB, DDX60L, CMPK2, ZNFX1, SLFN5, HSPB1, STAT1, IFI6, OAS1, HERC5, IFI44, FOSL2, NTMT1, GLRA2, SYT2, SPATA6L, LGALS3BP, BTC, HSPB8, SLC26A6, FKBP4, CD163, HSP90AA1, IFIH1, RSAD2, IFIT3, TRIM14, HTR2B, F3, OTX2, LIPN, IFIT1, PAPPA2, MND1, CLDN2, MAG, HSP90B1, STIP1, NOL3, CP, VEGFA, HSD11B1, TMEM275, PYCR1, TFAP4, SLC28A3, IL1R1, STARD4, LAP3, CRHR2, CLIC6, TRIM21, DCDC1, HSPA4L, HERC6, LMX1A, MRLN, IFI44L, TMEM176A, CHGB, ETV7, RHOC, DHX58, HSPE1, SAMD9L, USP18, B2M, HSPA5, RIGI, MAEL, TAP1, GCA, VTCN1, MX2, CRYAB, PML, SP110, MEIKIN, MT-CO3, BST2, SLCO4A1, EREG, PLEKHA4, MT-CO2, TAC3, DNAJA1, MYRFL, ADAR, IFI27, PARP14, TNFSF13B, EPSTI1, MT-ND1, ADAMTS1, MT-ATP6, FKBP8, HSPH1, MT-ND4, PARP9, GDNF, ITPRID1, HELZ2, PARP12, DNAJB1, IFIT2, MT-ND5, ONECUT1, SAMHD1, XAF1, CDH19, ZC3HAV1, IFIT5, MRPL28, CALCOCO2, MT-CO1, SIVA1, KAT2A, TRIM25, OAS3, STAT2, LXN, MX1, MT-ATP8, DUS3L, NUDT16, GDF11, SOD2, APELA, PHF11, RBM43, ZNF185, CD163L1, SELENOP, POU3F3, CYP2C18, BAG3, TENT5A, EIF2AK2, FAM170A, GPX8, DDX60, C1S, MOV10, KCNS1, AMBN, IL18BP, PARP10, THBS3, SPP1, NPPC, TAP2, DTX3L, FAM111A, HSPB6, GLRX, SP140L, NEFH, ASPHD1, POR, GADD45A, DPYS, NUB1, GPR6, CD274, HSPA1A, NLRC5, OAS2, ATP1A4
Column: ppat.1012530.s013.xlsx-14_vs_7_dpi_DOWN_genes-Telencephalon_14-vs-7dpi_DOWN

Genes (446): CD68, MLEC, AGRN, PENK, CD163, C2, KCNJ15, DDX60, RIGI, TRIM22, CA7, SLFN5, SAMD4A, SIGLEC11, ALPK1, CD44, GLIPR2, GIMAP4, PSMA4, MSN, GCH1, OAS3, MOV10, CXCL11, ATP5PD, PLAAT4, PARP10, CCL8, THBS4, CYP4F12, GLUL, DTX3L, PARD3, LYZ, IER2, VWA5A, STAT1, MED17, ECSCR, IFI27, CRYAB, ABCC11, CASP10, KBTBD6, DYNLL1, HSPA1A, MT2A, C3, MICALL2, NMI, VWA3B, HELZ2, HSP90AB1, PPP1R3C, TENT5A, RND3, COL8A1, WARS1, PCSK1, COCH, SCIN, CALCOCO2, EVC2, CACYBP, NRN1, TMEM176B, KCNJ8, MX2, ANKFN1, BARD1, ADAMTS9, ZC2HC1B, UBA7, HEY1, MYO1A, INHBA, TMEM140, SV2C, PIK3AP1, XAF1, TNFAIP6, MT-CO3, CYCS, TUBB, SLC38A8, PLAAT3, DTHD1, TAPBP, OASL, PARP9, GCA, APOL6, SLC44A3, TUBB2B, PTPRC, SLC5A7, PANX1, BST2, FAM111A, TMSB4X, TSPYL4, DNAAF11, PARP12, TRIM5, CXCL9, PI4K2B, EIF2AK2, STAP1, IFIT5, MT-ATP8, TUBA1B, IFIT3, ADAMTS20, MT-ND5, SYCP1, NEK10, IFI44, RORB, SFMBT2, TCP1, PSME2, IRF2, CDC20B, TGM2, VSIG10L, IFI6, CLCA1, TGFBR2, DPYS, VWF, ANXA1, GFAP, SERPING1, STAP2, TNFSF10, AIM2, TMSB10, MSR1, PATL2, ERAP2, DNAJA1, TCEAL9, PLSCR1, PLAAT2, LAP3, MOCOS, HSP90B1, STK17B, SERPINA3, DNAJA4, NAGK, PARP14, IFI44L, IFIH1, MT-ND1, ASAP3, ZC3HAV1, HK2, CTSD, CSRNP1, HMOX1, B3GALT2, P2RY6, GPR141, RFNG, SRGN, IRF1, TCAF2, TAP2, SEC24D, IGFBP3, EFHD1, IL15RA, RAB39A, DPY19L4, SDC4, TNFAIP8, FKBP4, THBS1, IRF9, MRFAP1, HSPA5, LGI2, OAS1, CARD11, DNAH3, CHRNA5, RSAD2, SCG2, NDRG1, NBN, ETV6, KLHL31, IL18BP, TMEM62, PRELID1, SYCP2, USP18, SAMHD1, APOL2, CST3, SPATA1, PLAC8, FNDC1, TFPI2, LY75, SELE, KCNK13, SLC29A4, DNAJB11, CABYR, GLRX, LVRN, KAT2A, MYB, CD300A, IFIT2, ATF3, SOD2, MT-CO1, DEGS1, HSPD1, UBC, DNAJB9, ELF1, SEMA3C, CYP3A7, RUNX1, STAT3, SAMD3, ZFP36L2, EGF, DRAM1, DDX60L, BAG3, APOL4, EPGN, EPSTI1, FAS, KLHL6, GABRA4, RPS17, CIITA, FIBCD1, PARP15, CASP5, TAP1, TDRD7, SSB, FCGR2A, SYTL3, NEK5, KLRG1, ADAR, CDK18, CUBN, TNFSF13B, RELL1, CDH19, PFN1, SP140L, MX1, DAPP1, TLR2, IDO1, CNP, RGL2, SECTM1, SHISA5, RBM43, RNF213, GOLGA6L2, DNAI3, LDHA, MYO3A, CFAP299, PRDX2, HSPB8, DPYD, BCL11B, KCNK5, CSF1, SLC9C1, FUZ, C1S, CALR, SKAP1, SAMD9, ABCA13, DNPEP, SH3BP2, LCP1, IFNAR2, ETV7, SAMD9L, CXCL10, TRIM21, TRIM14, MUC19, GNG5, CEBPD, SOAT1, HELB, RER1, CD274, MT-CYB, UBE2L6, IFIT1, TLNRD1, CTSH, OXTR, SQOR, IFI16, MCL1, ARMCX1, STOM, SHISAL2B, PRDX1, RASGEF1B, MAGT1, SLFN12L, ZNF267, SP110, EREG, RAMP1, TMEM167B, CLIC4, CLEC2B, ROS1, UBB, IL1RN, STAR, ERAP1, DLG5, MYBL2, NFKBIZ, SP100, HSPA8, LGALS3BP, NAIP, TLR3, SPP1, HSPH1, F3, STARD4, CGAS, STAT2, CHRNA3, AQP4, HSPA4L, HMGB1, PPID, SPATA13, GBP3, SERPINH1, BTN3A1, NIBAN1, PSMB9, BUB1, MGST1, MT-CO2, NCR3LG1, DNAJB1, TRIM25, ZNFX1, CYC1, PML, HINT1, NFKBIA, GNB4, BAZ1A, IL10RB, PSTPIP1, PLA1A, HSPE1, IL7, IL15, TRIM38, TFEC, MANF, LRRC8B, B2M, HERC6, SLCO5A1, OAS2, STK3, PNPT1, HERC5, BTN3A3, ZNF747, SPATA6L, CD38, TIMP1, MT-ATP6, CD81, CP, TDRD5, IL18R1, INSC, TMEM50A, AHSA1, HSP90AA1, MYOM2, TTC23, PHF11, MITD1, FHL3, NUB1, STX11, OPRM1, OSMR, TNFSF18, ELOVL7, APOD, STEAP4, CNN3, SPSB4, MPP4, DHX58, CMPK2, ISG20, FOSL2, RPL41, MLKL, PSMB8, NOL12, CHI3L1, LCT, LITAF, GAPDH, MPEG1, ANKRD22, SLC12A7, FKBP5, NQO1, IRF7, PTGS2, PDZD2, MT-ND4, SPCS1, FGL2, HYOU1, NLRC5, GIMAP8, FTH1, XBP1
Column: ppat.1012530.s013.xlsx-14_vs_7_dpi_DOWN_genes-Cerebellum_14-vs-7dpi_DOWN

Genes (358): JMJD6, ISG20, PIM3, AMIGO2, MT-ATP6, CTDNEP1, CCDC170, STAP1, VIPR2, WRAP73, BEX3, SYT5, RNF213, CCDC81, JUN, CA12, EIF1B, WNT5B, HELZ2, CALR, TRIM21, TARBP2, TOMM22, GAS2L2, GSTP1, CFAP73, RTP5, IL18BP, CYCS, SERPINA3, ALKBH7, PSME1, CFAP161, KL, AGR3, XAF1, TSHR, ATP5PD, GAD2, AKAP14, PCBD1, HSPE1, ZNFX1, TMEM14A, UBE2L6, PSMB4, SLC47A2, DYNLT1, LYZ, PSMG3, B3GALT5, DDX60L, CMPK2, PI4K2B, AK7, ODAD2, CASR, EIF3I, DNAI1, PSMB8, SLC29A4, LRRIQ1, NUDT8, MT-ND1, DNAAF11, RRAGA, TIMCC, MSX1, HSPA8, SLFN5, CYC1, CDKN2B, PSMA4, TAP1, NQO1, RPA3, PDIA4, C1S, HSPA5, TTR, PEG10, DRC1, VWA3B, CD99, DNAJA1, H2AZ1, ROPN1L, MEA1, CIMAP3, OAS1, GCH1, TICAM2, TTLL6, DEGS1, SP110, TTC6, STX11, DNAH10, LMX1A, GJC1, PIH1D2, DNAH11, PRLR, DNAH12, C1QB, PRELID1, HSP90B1, VWA5A, TUBB2B, TEKT1, P4HA2, LXN, FAM161B, OAS2, CFAP47, LRRC23, EFCAB6, SPATA6L, CCT3, VAMP2, IFI6, CALY, MAP3K19, TMEM91, FABP3, HSPA4, ARRDC4, PPEF2, OAS3, CFAP206, WARS1, GBP3, TCP1, TMA7, GAD1, FHAD1, RASEF, CCT8, TRIM14, DNAJB1, BTN3A3, SERF1A, RIGI, PARP15, SAMD9, RARRES1, CENPT, MT-CYB, MT-ND4, IFIT5, ELL3, GTF2A1L, LRRC36, MLKL, VSIG8, DYNLL1, PRDX1, FAM216B, UBB, SLC28A3, SLC6A4, LAMTOR5, OTX2, CYP4F12, DTHD1, PSME2, ADGB, DCDC1, PARP12, SERPINA5, FAM24B, SAMHD1, TPH2, HERC5, LAMB4, MAP3K15, TRIM25, SYTL3, NPAS1, CXCL10, MT2A, ODAD1, RSAD2, APOL2, IL31RA, PML, CORIN, EZH2, MX2, CFAP61, PARP9, RPP21, ATP6V0C, FAM9B, TNFSF13B, IFI44L, ZCCHC12, KIF27, KIAA2012, TRH, ADAR, PWWP3B, STIP1, GAPDH, MPEG1, RIBC2, HSPA1A, RGS2, EGF, TUBB, DDX60, H2AC6, ETS2, ANO7, VSIG10L, IFIT2, TRIB1, BTC, PGBD2, CLDN2, MT-CO3, SAMD9L, HSP90AA1, CFAP54, SOD2, HSPD1, ILF2, SKA3, SPATA18, NCBP2AS2, MT-CO2, IRF9, CRHR2, IFIH1, DNAH5, CASP5, NTS, AHSA1, SP100, PSMD10, MT-ND4L, DNAH9, APOL6, CFAP77, KCNA3, ASB14, CD274, IFIT3, LGALS3BP, USP18, SRGN, MRPS7, SERPING1, GLRX, SH2D7, POLR2L, DNAH7, MAK, CXCL11, SPAG17, LRGUK, SPAG6, PSMB6, PFN1, TMEM72, NLRC5, IFIT1, HSPH1, OPN5, FOXJ1, UBC, DNAH3, FCGR2B, EID2, B2M, MX1, CRYAB, DEUP1, CHI3L1, LDOC1, UBA7, CLRN2, CLU, ARMC3, CACYBP, PRDX5, ARHGAP8, CLXN, HSP90AB1, MT-ATP8, CCDC60, APOBEC3H, PSMB9, RFX2, HSPA9, CFAP74, TRIM22, CLIC6, MT-CO1, CD163, NMI, GHSR, ZNF474, HSPB8, CHRNA1, HERC6, DNAAF4, DNAH1, DRC3, CP, SLC9C1, HSPA4L, MT-ND3, GIMAP4, HSPB1, CFAP46, LRRC71, ZFP92, HOXC4, PARP14, ACTB, GRXCR2, HTR6, PHF11, WDCP, ETV7, SPATA17, IRF1, POLR2A, PGAM1, FAM81B, NCSTN, EREG, CFAP299, STAT2, DHX58, BST2, CFAP52, CNN3, ZC3HAV1, CDKN1A, ZBBX, GIMAP6, NDUFB10, STAT1, FRMPD2, EIF2AK2, EPSTI1, ALPK1, MT-ND5, ADAMDEC1, DTX3L, TTC29, SCIN, IFI44, CAPN9, IFI27, DAW1
Column: ppat.1012530.s013.xlsx-14_vs_7_dpi_DOWN_genes-Brainstem_14-vs-7dpi_DOWN

Genes (207): UBE2L6, EREG, GALNT15, STARD4, NMI, TGM2, B2M, C1QA, CMPK2, PHF11, SRGN, ETV7, MYOZ2, ZNF74, KLK15, NFKBIZ, KLF9, TAP1, SERPINF2, GCA, ANXA1, F2R, BBC3, TLR2, ALPK1, KCNJ8, CPZ, C1S, MT-CO3, CXCL10, PDLIM1, ADM, DCDC1, HSPA4L, GIMAP4, MUC1, MX2, DNAJB1, PHLDA1, EIF2AK2, IRF1, OMD, PARP9, HMGB1, APOL6, RNF213, IFIT1, SLC35D3, MAFF, MRPL36, OAS1, MT-CO1, CD274, FKBP6, EPSTI1, C1QB, PML, PGBD2, PLAC8, CCL8, DDX60, SCAMP3, DTX3L, ACTB, IGFBP3, TRIM25, MT-ND5, STIP1, BST2, JAK2, ZBTB16, CCL3, RIPK3, SP110, TIPE3, IL1RN, SULT1B1, UBQLNL, PRDX1, CGAS, IGFBP6, SCN11A, STAT2, MT-ND1, FOS, HSP90B1, TNFSF13B, APOL2, DHX58, STMND1, TMEM132E, MAP1LC3A, IFI44L, HSP90AA1, BTN3A3, PARP12, HSPA8, GBP3, MX1, MT-CYB, CALR, SLFN5, CACYBP, MT-ND4, GRIN3B, RTP4, TAPBP, PSMB9, SP100, IFI6, CENPH, SOD2, IFIT2, ZC3HAV1, IFI30, ADAR, VWA3B, IFI27, ISG20, HERC5, HERPUD1, PHOSPHO1, TRIM22, CASP5, SAMD9L, GJB2, CLU, LAP3, RPS23, TLR3, RND3, GIMAP8, C2, GCH1, GLRX, ZNFX1, GSTM5, HSPD1, DUSP1, IFIT5, HSP90AB1, C3, TRIM14, RSAD2, WARS1, ACTN2, IRF2BP2, IFI44, STAT1, SAMD9, HTR3A, HSPA5, HERC6, DNAJA4, TAF7, AHSA1, S100A10, IFIT3, OAS2, DDX60L, IFIH1, MT-CO2, ZFP36, DNAJA1, XAF1, HSPH1, IRF9, SPP1, PARP14, MCL1, NRAP, PARP15, PCBD1, HELZ2, NPM2, HSPE1, RIGI, CLDND1, USP18, TOR2A, TRIM21, VCF2, CD163, GLUL, PPP1R26, LXN, TMEM140, OAS3, ISG15, ZWINT, SERPING1, IDO1, IRF7, MPEG1, CFB, FOSL2, H2AC6, AOX1, MT-ATP6, DUSP5, SPN, TFEC, EGF, LGALS3BP, STEAP1, CHORDC1, NLRC5
Column: ppat.1012530.s013.xlsx-14_vs_7_dpi_DOWN_genes-SpCord_14-vs-7dpi_DOWN

Genes (63): LMX1A, RHOC, VMA22, SST, NDRG2, TMEM176A, CLDN2, SLC61A1, TRPV4, SLCO4A1, MYRFL, NOL3, QDPR, ASPA, GADD45A, NUDT16, ST18, OBP2B, SLC28A3, NAXD, UBB, XKR7, CLIC6, GUCY2C, LYPD1, MEIKIN, MAL, HSPB6, CA2, HCFC1R1, ISLR2, SEPTIN4, KCNS1, NUDT7, LIPN, AMBN, PTPN20, MT-CO2, CRHR2, FAM170A, MAG, RHCG, PLP1, TP53INP2, PYCR1, PCP4, PANX2, PAPPA2, DCT, APELA, ZNF185, POU3F3, TMEM275, TFAP4, SIVA1, SYT2, GPR6, TAC3, ASPHD1, MBP, SDHD, PDK4, ACAT2
Column: ppat.1012530.s013.xlsx-21_vs_14_dpi_UP_genes-Telenhephalon_21-vs-14dpi_UP

Genes (15): MT-ND5, MYL1, HSPB6, NRAP, MT-ND4, MT-CO2, ANKDD1B, ATP2A1, MYOM2, MYH2, MT-CO1, ACTA1, PRSS55, MT-ATP6, MT-CO3
Column: ppat.1012530.s013.xlsx-21_vs_14_dpi_UP_genes-Cerebellum_21-vs-14dpi_UP

Genes (183): OTX2, DCDC1, GHSR, CDKN1A, ABCA4, GPR179, PGAM1, SLC5A5, PITPNM3, LRRC14, DNAAF11, NDUFB10, CFAP54, MARCHF9, OPN5, CCDC170, SLC4A10, MAP3K15, VIPR2, GAS2L2, HSPB6, PLD5, FAM9B, KCND3, AKAP14, CENPT, HHAT, NEB, EIF3I, VEPH1, COL4A4, FHAD1, STPG4, SLCO1C1, RELL2, ARMC3, CRHR2, MT-ATP6, SKOR1, TMEM108, TPD52L1, MET, CFAP46, CFAP73, CERKL, CLTRN, PCP4, KIT, FOXJ1, RFNG, CLXN, HTR6, OTOF, MMP2, COL4A3, PARD6B, CIMAP3, GFY, CCDC81, MT-CYB, PPEF2, LIPN, DEGS1, ALKBH7, ODAD2, CDKN2B, CCDC60, SLC28A3, RASEF, ODAD1, DEUP1, RPP21, B3GALT5, F5, TTLL6, DAW1, RUNDC3A, SLC29A4, CORIN, PRLR, ROPN1L, PCBD1, SPAG17, CFAP74, SLC39A12, PSMB6, CNTN3, GEM, ARHGAP8, SPAG6, RPA3, MCF2L, WRAP73, SEZ6, NCBP2AS2, TMEM278, TRPV4, SIAH3, SULF1, CFAP161, ZFP92, WSCD2, GAD1, GABRA3, VAT1L, DNAH9, HTR2C, KIAA2012, ASB14, MAP3K19, CCDC126, CA12, ZDHHC23, SLCO1B3, DNAH6, GBGT1, H2AZ1, LDOC1, DNAH10, TTR, DNAH7, PRDX5, CFAP61, SPATA18, TMEM14A, CACNA1G, CPT1C, TOGARAM2, NPNT, MT-ND4, EZR, SPATA17, GSTP1, TMEM82, SH2D7, CHRNA1, CLIC6, TEKT1, SHISA4, MYOT, ECHDC3, CLDN2, KIF27, MT-CO2, VSIG8, CFAP206, MT-CO1, MRPS7, ATP2B3, EFCAB6, PKHD1L1, ACTN2, MT-CO3, MAK, KL, SLC38A4, DNAI1, SLC2A12, TMEM72, ANO7, CMKLR2, MB, RAB3IP, DRC1, HTR2A, MSX1, CHRDL2, MYH2, FAM81B, SPEF2, MT-ND5, LMX1A, DNAH12, ADARB2, RIBC2, PSMG3, BTC, SLC27A2, C1QTNF5, TARBP2, KCNJ13, CFAP77, ZNF474
Column: ppat.1012530.s013.xlsx-21_vs_14_dpi_UP_genes-Brainstem_21-vs-14dpi_UP

Genes (8): SCN11A, MRPL36, SCAMP3, NPM2, BBC3, HTR3A, LIPN, FOS
Column: ppat.1012530.s013.xlsx-21_vs_14_dpi_UP_genes-SpCord_21-vs-14dpi_UP

Genes (138): BTN3A3, WDFY4, AOX1, APOL6, IFIH1, FAS, PARP12, CGAS, RNF213, ZC3HAV1, CYP1B1, IFI6, PTPN22, VWA3B, DYNLT5, CD163, NMI, CIITA, CLEC7A, OASL, DSE, DTX3L, CTSC, DOCK8, UBE2L6, IFI44L, IFI44, PLAC8, FGD2, CCL8, C7, IGFBP4, ANXA1, ANKRD22, SMC4, SIGLEC1, SLAMF8, PPP1R12C, NIBAN1, STAT2, SYK, PSTPIP2, OAS2, APOL2, RGS1, RBM47, BTN3A1, TLR2, DDX60L, GBP3, SLC2A5, IFIT2, VSIG1, SAMD9L, IRF1, IL21R, MX1, GPR141, SKAP1, HERC5, B2M, TRIM22, LYVE1, ETV7, XAF1, PI4K2B, HERC6, MX2, STAT1, IDO1, TRIM25, ICOS, TNFSF13B, GIMAP4, CXCL11, PSMB8, PARP14, TGFBR2, KYNU, LYZ, SP140L, SLC16A9, CD48, AIM2, OAS3, RIGI, CD80, ADAM28, IKZF1, SUCNR1, LY75, FYB1, IL18RAP, GIMAP8, RHOH, BIN2, TRIM38, MBNL3, EPSTI1, APOL4, STAP1, IL7R, NLRC5, SRGN, GCH1, MNDA, CLEC1A, IFI16, CYBB, CXCL9, DDX60, TNFRSF11B, TGM2, TMEM140, CXCL10, ITGA4, MPZL2, BLNK, BAZ1A, TAP1, CLEC2B, IFI27, IL15, USP18, PTPRC, DOCK2, IFIT3, CYTIP, TNFAIP8, CD74, TFEC, IRF9, CD274, RUFY4, IFIT1, IKZF3, PARP9, PIK3AP1
Column: ppat.1012530.s013.xlsx-21_vs_14_dpi_DOWN_genes-Telencephalon_21-vs-14dpi_DOWN

Genes (14): STK33, ATP13A5, MX1, USP18, EPSTI1, ZC3HAV1, DSC2, TNC, HERC6, NT5E, PTH2R, HERC5, DDX60, ADAMTS16
Column: ppat.1012530.s013.xlsx-21_vs_14_dpi_DOWN_genes-Cerebellum_21-vs-14dpi_DOWN

Genes (58): CMPK2, GC, ARSF, APOB, RAG1, USP18, DDX60, RIGI, CCDC80, ACSM1, DDX60L, FGA, CRP, F13A1, PSTPIP2, AIM2, DCAF4, FGB, APOL2, SIGLEC1, MEI4, USH2A, SERPINA3, CLEC7A, FGG, IFIT3, SPATA9, IFIT1, RGS1, DHRS4, H1-3, SLC7A11, GPR141, MCTP2, RASGRP1, KCNK2, OASL, PARP12, EPHA3, CPXM2, HK2, OAS2, EPSTI1, LYVE1, MX2, APOL4, IL34, IFI6, GIMAP8, TBXAS1, SAMD9L, SHC4, NLRC5, AGBL1, VSIG1, IRAG1, MX1, MYLK
Column: ppat.1012530.s013.xlsx-21_vs_14_dpi_DOWN_genes-Brainstem_21-vs-14dpi_DOWN

Paper: PMC11753669 (part 2 of 2)
